Paper: PMC9263888
Gene lists read by software from the paper's tables and supplementary files (Rummagene). Names were converted to human gene symbols, whatever the organism studied; row order is not kept.

Column: fcac162_supplementary_data.docx-1-gene_symbol
Caption: a pair, R1 reads with a pair and R2 reads with a pair (see **Supplementary Methods**)  Click here for additional data file
Genes (27): ARSD DDX3X DDX3Y EIF1AX EIF1AY HSFX1 HSFY1 KDM5C KDM5D NLGN4X NLGN4Y PCDH11X PCDH11Y PRKX RPS4X RPS4Y1 TBL1X TBL1Y TMSB4X TMSB4Y TXLNG USP9X USP9Y UTY XKRX ZFX ZFY

Column: fcac162_supplementary_data.docx-2-gene_symbol1
Caption: a pair, R1 reads with a pair and R2 reads with a pair (see **Supplementary Methods**)  Click here for additional data file
Genes (43): ABCA7 ABCC9 ANK1 APOE APP ATP2B1 BDNF BIN1 CCDC62 CD2AP CD33 CDKN2A CDKN2B CELF1 CELSR2 CETP CR1 ENC1 EPHA1 FADD FTO GAK GRN HMGCR IGF2BP2 IRS1 KL MAPT MED13 NMD3 PICALM PTPRD REST RHBDF2 SORL1 SREBF1 TARDBP TMEM106B TOMM40 TREM1 TREM2 UNC5C ZCWPW1
